Gene lists read by software from the paper's tables and supplementary files (Rummagene). Names were converted to human gene symbols, whatever the organism studied; row order is not kept.

Genes (22): BIRC3 C11orf96 CCL2 CLDN1 CSF2 CXCL1 CXCL2 CXCL3 CXCL5 CXCL8 EREG G0S2 ICAM1 IER3 IL32 IL6 INHBA MMP12 PTGS2 SERPINB2 SOD2 TNFAIP3
Column: Table_3.XLSX-intersect_time_indep_gene_KEGG-SYMBOL
Caption: SOD2, and PTGS2, were significantly upregulated in the whole process of F. nucleatum infection (**Supplementary Table S3**)  Twenty-two core DEGs of time-series F. nucleantum-infected GFs  Click here for additional data file

Paper: PMC6771468
